Paper: PMC9640723 (part 9 of 9)
Gene lists read by software from the paper's tables and supplementary files (Rummagene). Names were converted to human gene symbols, whatever the organism studied; row order is not kept.

Column: 41467_2022_34523_MOESM11_ESM.xlsx-Ovary_del_genes_conf_90-20q11_21_1
Caption: by tumor type (Fig. 2c, d; Supplementary Figs. 4f, g and 5a–d; Supplementary Data **9**)  Dataset 9
Genes (518): TCFL5, BPI, NOP56, SPTLC3, GZF1, SAMD10, MATN4, BIRC7, RBBP9, ANKEF1, DSN1, SPAG4, ADNP, EBF4, CPXM1, NINL, L3MBTL1, LBP, KCNQ2, TOX2, FERMT1, OXT, NELFCD, JPH2, C20orf141, NKX2-2, PRND, GDAP1L1, DEFB125, RTF2, PHACTR3, ZCCHC3, MOCS3, TP53INP2, SLCO4A1, SLX4IP, TBC1D20, KIAA1755, PIGU, SLC35H1, MMP24, STK35, VPS16, ACSS1, SMOX, CDC25B, COMMD7, PLCB4, ASIP, RASSF2, FOXA2, SEL1L2, ARFRP1, COL9A3, TTPAL, SOX18, B4GALT5, EDEM2, ZNF334, MGME1, NXT1, ZSWIM3, RIN2, UBOX5, CEBPB, ENTPD6, TCF15, SCRT2, WFDC11, MYBL2, ATP5F1E, PMEPA1, DPM1, CYP24A1, MYT1, TGIF2, TGM2, OVOL2, PREX1, DDRGK1, ADRM1, MYL9, LAMA5, SNAI1, ZNFX1, TRPC4AP, PCNA, CST11, ERGIC3, BPIFA3, KIF16B, LIME1, DNAAF9, CTCFL, SHLD1, CST4, SGK2, SSTR4, ACSS2, AP5S1, YWHAB, FAM209B, TNNC2, RALGAPA2, NANP, CENPB, TPX2, SYCP2, TP53TG5, TMEM239, DIDO1, NFATC2, DHX35, MRGBP, R3HDML, TFAP2C, TTI1, SPEF1, SLC9A8, DDX27, CST9L, PKIG, PRPF6, POLR3F, GFRA4, UCKL1, INSM1, RRBP1, SDCBP2, GID8, RBPJL, PET117, RALY, SOX12, NECAB3, RIPOR3, HELZ2, ZNF217, BCL2L1, PROKR2, TMC2, TMEM230, BFSP1, NAPB, ABHD12, EIF2S2, HAO1, STK4, YTHDF1, SNTA1, EPB41L1, REM1, CDH22, SDC4, PLTP, STX16, TRIB3, BCAS1, GNAS, PTPN1, C20orf96, ADAM33, XRN2, OSBPL2, SPINT3, PTPRT, XKR7, WFDC13, ITPA, DEFB124, DUSP15, ACTR5, C20orf202, PSMA7, CST9, CTNNBL1, OTOR, MC3R, MANBAL, CPNE1, PAX1, KCNB1, SIRPB2, DNMT3B, SMIM26, AVP, VAPB, PPP1R3D, CDK5RAP1, MYH7B, BPIFB2, CNBD2, SNX5, GSS, SPINT4, BCAS4, NFS1, CSE1L, CBLN4, APMAP, WFDC3, SLC23A2, WFDC2, ZMYND8, PLAGL2, CST8, ZNF341, ISM1, SLC13A3, NSFL1C, SLA2, ADIG, MCTS2, ELMO2, RBM12, PSMF1, RBM38, HM13, ITCH, NOL4L, OPRL1, RAB5IF, GPCPD1, WFDC10A, ZFP64, SRXN1, LRRN4, EPPIN, FAM217B, CABLES2, CFAP61, SULF2, SYS1, SLC4A11, COL20A1, SRMS, TTLL9, MTG2, SEMG1, ACTL10, WFDC6, GNRH2, CCN5, FNDC11, SUN5, DEFB132, TUBB1, BHLHE23, BPIFA2, CHD6, DEFB129, MIMS2, RGS19, BLCAP, SACK1D, PDYN, LAMP5, WFDC10B, DBNDD2, HCK, SLC2A4RG, SACK1C, SNPH, RTEL1, PCIF1, RBBP8NL, PEDS1-UBE2V1, RNF24, ROMO1, CSNK2A1, ID1, DOK5, E2F1, EPPIN-WFDC6, KIZ, RBL1, MKKS, DEFB123, RPS21, ESF1, FAM209A, CIMIP1, KCNG1, CASS4, ADISSP, PIGT, UBE2C, NDUFAF5, NKX2-4, GGTLC1, PTGIS, CRLS1, SRC, NPBWR2, GINS1, NDRG3, NEURL2, SLPI, TGM6, PFDN4, PROCR, TCEA2, NCOA5, PHF20, BPIFB6, BMP2, SPO11, GDF5, ANGPT4, WFDC8, CST2, STMN3, SEC23B, C20orf173, CEP250, FASTKD5, SIRPA, TRMT6, BPIFA1, THBD, CSTL1, GGT7, PABPC1L, SNRPB2, SCAND1, FLRT3, CDH4, ARFGAP1, SLC2A10, PARD6B, EMILIN3, ZNF335, NAA20, DEFB119, MACROD2, ACOT8, ADRA1D, GHRH, ARHGAP40, MAP1LC3A, CHGB, SYNDIG1, COX4I2, BPIFB3, ZNF343, SAMHD1, PTK6, PAK5, NNAT, MROH8, PCED1A, IFT52, NCOA3, VSX1, PDRG1, CDS2, SLC52A3, HNF4A, SIRPD, ZGPAT, TM9SF4, ZNF512B, BPIFB1, BANF2, BPIFB4, ZBTB46, POFUT1, SPATA25, EYA2, DEFB128, AURKA, RBM39, MAFB, MCM8, EEF1A2, CST5, NCOA6, CD93, DEFB118, C20orf204, RSPO4, UQCC1, TMX4, DYNLRB1, TASP1, RALGAPB, RAE1, NPEPL1, WFDC5, SLC17A9, FITM2, LKAAEAR1, CTSA, DEFB115, DSTN, RIMS4, TLDC2, SLC12A5, PEDS1, ZSWIM1, DNTTIP1, RPN2, TAF4, OSER1, CST1, PPP1R16B, OGFR, MAVS, ARFGEF2, LSM14B, ATRN, UBE2V1, SNRPB, PCMTD2, TGM3, PCK1, GATA5, TOMM34, PI3, PTPRA, CSTF1, WFDC9, APCDD1L, CRNKL1, KCNS1, VSTM2L, PANK2, ZNF133, PYGB, ZBP1, SLC24A3, CBFA2T2, CD40, C20orf203, DEFB121, CST3, RPRD1B, SIGLEC1, PLCB1, BMP7, HSPA12B, TNFRSF6B, SS18L1, WFDC12, AAR2, MTCL2, ZHX3, NTSR1, DLGAP4, CTSZ, LPIN3, CHRNA4, SNX21, EDN3, PPDPF, DNAJC5, DEFB127, DTD1, PCSK2, AHCY, SCP2D1, TOP1, SALL4, PXMP4, ADA, SIRPG, MRPS26, CST7, GMEB2, TP53RK, FOXS1, SIRPB1, TSHZ2, STAU1, MAPRE1, NKAIN4, FKBP1A, MMP9, RNF114, DEFB126, SEMG2, KCNK15, CCM2L, GTSF1L, OCSTAMP, JAG1, RAD21L1, DEFB116, TPD52L2, IDH3B, MYLK2, ABHD16B, SLC32A1, ZNF337, PRNP, KIF3B, HRH3, FAM110A, SPATA2, ATP9A, BTBD3, ASXL1, TMEM74B, CDH26, EIF6, SNAP25, PLCG1, RBCK1, CHMP4B, PRELID3B, SRSF6, GCNT7, NRSN2, SERINC3, ZNF831, RAB22A, C20orf144, DZANK1
